Source: Rummagene, which extracts columns of genes from supplementary tables. Genes are given as human symbols even where the study used another organism, and not in the table's order.

Genes (6): CX3CR1, IL10, TLR2, TLR4, TLR9, TREM2
Column: jcmm0018-1300-SD7.doc-0-Gene
Caption: sec. at 95°C and 60 sec. at 60°C. The sequences of the primer pairs (**Table S1**)  Table S1. Sequence of primers, gene bank accession numbers

Paper: PMC4124015
